Gene lists read by software from the paper's tables and supplementary files (Rummagene). Names were converted to human gene symbols, whatever the organism studied; row order is not kept.

Genes (11): ITPR1, ITPR2, ITPR3, PLCB2, PLCB3, PLCB4, PLCG2, RYR1, RYR2, RYR3, STIM1
Column: pmed.1001796.pdf-13-Unnamed_0

Genes (12): ITPR1, ITPR2, ITPR3, PLCB2, PLCB3, PLCB4, PLCG2, RYR1, RYR2, RYR3, STIM1, STIM2
Column: pmed.1001796.pdf-15-STIM2

Paper: PMC4348493
